Gene lists read by software from the paper's tables and supplementary files (Rummagene). Names were converted to human gene symbols, whatever the organism studied; row order is not kept.

Genes (1984): HLA-C, ZNF883, H4C9, GJC1, SLC5A5, BPGM, SGK1, GTF3C3, PHYH, ZNF32, TNFRSF12A, PTK7, MEAK7, STN1, ZNF600, PPP2R1B, EFNB3, WARS1, HLA-A, NR1H3, TRIM49B, TK1, EDIL3, ACP5, SCAMP5, RNF212, CASP8, NUDT11, H2AC6, SLC39A14, TRABD2A, PLD6, NLGN4Y, FBLN2, SKIL, SNX12, TEX264, RHNO1, PCK2, NBPF12, IDH2, ZNF224, BLVRA, CLDN19, PRMT6, RAB11FIP1, PRKRIP1, ARHGAP4, NT5DC2, BTBD10, ADTRP, ADM2, NTS, DNAJA4, SEMA3E, PSRC1, COL4A1, SLC31A1, TVP23B, COL7A1, SPART, ZBTB17, PRKCH, TEX30, UCHL1, CRISPLD1, JCAD, RAB31, GAL, GDF3, MT-ND1, RGS3, DLG4, ABCA1, PCSK9, BEX3, PGM2, PLEKHO1, PAM, DHRS7B, TRAF3IP2, SMPDL3A, LCP1, COL21A1, HPS3, OVGP1, MTOR, IFI16, GAP43, FSTL1, TMC7, RYBP, FAM13A, FAM3C, THBS1, THYN1, MED20, SLC38A2, FBXO36, MAST2, ENTPD6, NQO1, DEPTOR, ARMCX3, FGF4, RBBP7, MCM6, SLC47A1, NMU, NLGN4X, ZNF326, ATCAY, SOX15, CLMB, SLC37A3, ASAH1, SFXN2, ZNF845, PTPN14, BST2, LLGL2, BEX1, MMP14, CCNA1, BTN2A2, ZBTB26, SPTBN2, R3HDM4, CDCA7L, SLC7A3, BCL7C, PRKAR1B, TMEM198, PCIF1, NLN, NMD3, HK1, COA7, TSPAN13, MTF2, CHML, ZSCAN25, RELT, TMEM97, CRABP2, GADD45B, TPP1, RFK, LMNA, ABCB8, FA2H, PPM1B, PODXL, SLC7A7, NUAK2, SPON2, DNMT3L, DYRK2, ALPP, MYBL2, ZNF675, ACAD11, FAM151A, TRPV2, PICALM, GCDH, RAC3, GAS2L3, PCOLCE, MGAT2, NAV2, ERVMER34-1, TTYH1, GHITM, PTPRN, CECR2, LMCD1, HLA-B, SLC38A1, ACBD6, MTA2, PCSK1N, HAPLN1, ZNF488, NXN, LCOR, ZNF398, SPIB, RNF122, GALNT6, RRP36, ZNF423, PXDN, GPC4, PLK2, HAUS7, HSBP1L1, TSPO, DNM1, WBP1, GNE, TRH, TSC22D2, PNPT1, CCNG1, WLS, TOPBP1, EIF1AY, SP6, LHFPL6, N4BP2, CIZ1, NRROS, APLNR, IRS1, ZNF358, DMD, HNF4A, TRIB2, CNIH3, KRT18, SLC2A6, MT1H, LUC7L, PEA15, ERGIC1, RARG, OCIAD2, MUC3A, ARMCX1, HMGA2, ZNF711, PSAT1, CLMP, MMD, IGSF9, PCYT1B, NPM3, WDR75, NDRG2, ARFGAP3, TMEM200B, CDK18, ANO10, NIBAN2, PSPH, NR4A1, EPHA4, LEFTY1, NRIP3, RAVER2, TMEM54, FOSB, MAGED1, PERP, STK26, DDIT3, CKAP4, GAMT, STAT6, CWF19L1, PLP2, SYT6, ZNF677, NODAL, WNT10B, MAGEH1, GNG12, CYP51A1, ELF3, TRO, SLK, LACTB, ARHGEF10, AIG1, SLC50A1, ADAMTS19, DPH7, H2BC21, BATF3, PGF, MVP, DOLPP1, FUBP3, SORBS3, CCDC190, ARSK, LBH, PELI1, HERPUD1, ACADS, FRAT2, RFPL4B, CNTFR, DCLK1, FAF1, PIF1, C1orf198, PTCH1, CABYR, PDE2A, APLP1, PLXND1, NECAB1, BICDL2, ANXA6, SLC33A2, STXBP1, APP, TNIK, AGBL5, ORMDL3, FILIP1, CYP1B1, CYRIA, SMOX, ZBTB1, BKGD, SERPING1, UBE2G2, CLN3, NKAIN4, MGST3, GRHL1, DLG2, ACP6, KLHL18, GBGT1, SLFN13, AP3S2, AGL, CALB1, POLR3G, GPX2, C3orf18, MZT2A, ISG15, PLEKHA7, AVPI1, CCPG1, HDGFL1, SLC38A9, PLD3, RARS1, ROR1, CPXM1, MAN1A1, NUDT14, LXN, SLC4A7, RPS6KA5, NUAK1, FBLIM1, SPAG7, HLA-DPB1, PSKH1, ABCG2, EXOC3L1, NCOA3, BEX4, AKAP12, TSC22D3, CSRP2, CD1D, SPHK1, SOHLH2, DBNDD1, CFAP92, ADAMTS16, CC2D2A, PFDN6, RNF103, ZKSCAN1, APOC1, INPP5F, FOXR1, PAPSS1, POR, LPCAT2, ATP12A, SOX11, MAGEF1, TMEM126B, DSEL, USP44, OLAH, ZNF660, PSD3, SMIM10L2A, ID3, PFKM, PAFAH2, KLHL7, PLCD1, ANKRD45, KIAA1217, KCTD20, ARMC6, TSC22D4, ALDH9A1, SURF6, ZNF283, FGF2, TIMP4, ITM2A, MAPKAPK3, SH3YL1, FBXW9, FAHD2A, NANOG, PLEKHG4B, ZNF629, TMEM234, AEBP1, NINJ1, PKIB, RCBTB2, RNF41, ANXA1, ESRRG, WDR47, CPNE8, SOX4, CLEC11A, DLC1, TPM4, PDLIM4, RNF26, SMARCA1, ZC3HC1, CHLSN, MAP1B, TIMP3, MYG1, KDM4A, RACGAP1, YIPF2, CCDC86, TNNI3, SCRN2, IL27RA, NNAT, CNN1, EEF2, TRIM49C, IFT27, SIMC1, SLC52A3, KRT19, DIXDC1, MED15, HTATIP2, NEFL, STOM, INTS5, PRMT2, FADS1, HBA1, PLEKHO2, ZNF738, NRBP2, ZNF502, TOR1B, CFLAR, RHOB, NDN, ANGPT1, DENR, EPHB4, LRP2, SLC2A1, SVBP, STC2, STAT3, GLRX, MVD, TTLL12, PIM1, EMP2, NLRP2, SIL1, PTPRZ1, ZNF26, SLC25A4, TPD52L1, SERPINB9, CCDC112, AJUBA, ALAS1, RGS10, SH3KBP1, MBNL2, METTL13, SLC9D1, CNNM3, CPT1C, CLIP1, STK17B, FASTKD1, LRFN5, TBK1, CDK6, SCLY, SLC30A1, CEP70, SDHC, ANHX, NRP2, ZNF891, GNAI1, ZNF551, POLI, SCG3, PIPOX, NES, NCS1, SCARB1, REEP1, HR, EHD1, HSPA2, HLA-F, GSPT2, ATP6V1B1, CERS4, PFKP, PCBP4, NNT, TOB1, CEP95, PLLP, NSMF, GDF15, MFN1, LRP4, PSMC4, TCF4, SNX16, ACTN1, RGS5, SLC7A8, PHF19, PCOLCE2, SMIM3, MT-ATP8, HBEGF, NDUFV3, ZNF350, KANK1, ABHD11, RGCC, XPNPEP1, FEZ2, C19orf33, SELENBP1, SLC44A2, VAV2, DMTN, HUWE1, PPP2R2B, KRT8, MCC, EXPH5, LEPROT, SORT1, OLFML3, ZNF791, GPR176, ATAD3B, EBPL, ZSCAN10, HMMR, SRRM3, NUDT9, CA13, MMP16, CEACAM1, AARS2, HSPB1, ITGAM, PIR, TTYH3, VWA5A, TMSB10, RTP3, ZNF229, PDPN, DND1, SPIC, ZNF670, TJP2, ARC, HSD17B12, BARD1, SMO, CD2AP, ZCCHC24, TTC13, IGFBP6, CGB8, KIF26A, CCDC102A, NPM2, ME1, DCP2, TSPAN7, PIM3, UBE2L6, SCRIB, MARCKS, LAMP2, GSTM4, PHF5A, SCML1, PDCD2L, CRYBG1, DOK4, ZC3H11A, CSMD1, CNMD, AXL, NLGN2, WWC3, CITED2, ZYG11A, CALR, ZNF595, HSDL2, GKAP1, B2M, TIMP1, ABHD12, GALNT18, GABARAPL1, SLC12A3, ERVV-1, UBQLN1, AMOTL1, STXBP6, WDR55, PRKCZ, KATNB1, COL5A2, NET1, SEC23B, FTL, RCN1, ZNF280D, NOTCH2, MOB3A, B3GNT2, SLC66A2, RHPN2, BPHL, TMBIM1, PRAP1, RASD1, TSEN15, SYT1, BTLA, CCDC8, EPAS1, NRARP, KLF11, ERLIN1, MLF1, P2RX5, GLMP, AP1M1, WIPF3, AMN1, HPRT1, R3HCC1, TRABD, RARRES2, WDR11, ACTA2, NUCB2, ZSCAN5A, PMAIP1, FHIP2B, WDTC1, CCR8, ZNF823, STS, C7orf57, RND3, RBBP9, MTMR2, PDLIM1, FBN2, NEFH, FBN3, PML, DST, FARP2, SAP18, F11R, NDUFAB1, CRKL, PBX4, SLC19A3, SALL1, TNFAIP2, COQ8A, ZFR2, DUSP1, FBP1, MAPK12, ZCCHC3, DMTF1, ADK, PDIA3, EHD3, GLMN, CLDN23, CSNK1E, GFM1, DENND2A, PRPSAP1, ACSL1, IQSEC2, LPP, TIGD1, DUSP6, UNC45A, GOLIM4, EPB41L5, IGDCC3, PHLDB1, ACLY, TPGS2, PON2, SH3GL1, ELAPOR2, POU5F1, ATP2A3, MORC2, OLFM1, GPD2, NDC80, IL34, MKRN2, CD320, ZNF662, NAP1L3, HERC5, PATZ1, GLDC, ACTA1, L3MBTL1, PPM1M, EPS8L1, CCND1, MTUS1, ETNK1, TMCO6, CGB5, ZNF528, NGFR, TCEAL4, ZNF507, MANF, KIF1A, SEMA3B, ZNF844, EIF2B2, FLNC, THY1, HEXIM2, DCAF16, PTPA, HTR2C, CDH3, RAPGEF1, AASS, LPIN1, PLPP6, TSPYL4, LRRN1, SNX1, SPR, TUBB4A, ART5, QPCT, SLCO4A1, GATM, FAH, CD53, COL1A1, ZFYVE9, GLB1L3, AXIN2, CHAC1, EGFL7, RFC5, B3GNT7, GDE1, TRAF5, VPS29, ZYX, FAM229B, LRP5, CGB3, ARHGEF2, ARHGEF9, TRIP6, ALDOC, RAB13, IGFBP4, TTC39A, SLC7A1, MMP2, PPIB, SMARCA2, ARFGEF1, PMP22, SMPDL3B, KHDC1L, ZSCAN18, VIM, PSTPIP2, CDO1, BDH2, MYO5C, CDKN1A, MAGED2, FBXL18, TBL2, ARSL, TMEM98, ZNF134, HDHD2, S100A13, MAP4, VOPP1, PPARG, TM7SF2, HMGXB4, CTNNA1, PARN, CCN2, CAMTA2, FSD1, ADAM19, GET3, CCKBR, MOGAT3, UQCR11, SNX11, HILPDA, CDV3, IFT56, SCFD1, STX10, DAPK3, TPD52, MAP4K1, DHRS7, CASTOR1, RGMA, UBE2E3, MFAP2, CD74, AIMP2, JDP2, HSPA5, AMZ2, C1orf122, PCID2, SLC11A2, STX16, GEMIN4, HOMER2, DPP7, NPTX2, PRKCQ, GPX8, BCL3, HNRNPH3, P4HA1, COPS7B, SC5D, ZNF296, IFNGR2, VSNL1, MYL9, VASN, MYO1G, FAM171B, HDAC7, HHLA1, OSTF1, ZNF669, QSOX1, LAMA2, OAT, ADAMTS20, FOXI3, ZNF426, SH2D4A, MTHFD1, OSBPL1A, AARS1, ZNF239, IL32, EVA1B, KLHL24, ASH2L, CDCA2, SHFL, NFKBIA, ADORA2B, UBASH3B, M6PR, CACHD1, ZBTB3, KRT23, FAAP20, WDR3, ZNF560, ZNF716, IFITM3, SFXN4, GTF2F1, FKRP, MGLL, ZNF786, STRADB, HYAL4, PLEKHG2, NRN1L, FOXO4, STK32C, ZNF544, AMOT, PDE1B, FAM162B, TCEAL9, ABHD4, DOCK6, HEY1, RASA3, KIF7, HIF3A, H4C8, FAM120B, CLN8, CENPU, PYCR1, PGAP3, NOAZFP, CFAP251, DRAXIN, ZNF266, AP2B1, DLG3, CYP11A1, MCM4, TMCC3, CYBA, SLC35F6, ELOVL5, SAAL1, F2RL1, UHRF1, GDI1, LPAR3, JRK, SLC16A3, ANTXR1, POLR1G, DYSF, ARHGEF40, GALNT2, ZNF354A, OSTM1, GAA, ARGFX, MNAT1, ENO2, HPGD, CHKA, LDOC1, CAPN2, DSP, GSDMD, ZNF133, FXYD6, ARSD, UBE2V1, PDRG1, TLE4, PPP1R12B, COL26A1, PDIA4, DKK3, UBTD1, NFKB2, NSMAF, C12orf75, TMPRSS4, PBX1, NOL4L, ITGA5, ASPSCR1, TSPAN17, NSUN7, GPHN, ZNF354C, ARMCX6, PTN, TAF9B, TMSB15A, PTGIS, SIRAL2, TNNT1, SLC7A11, FAM131B, SETD7, SEMA3A, IDI1, HADH, ZSCAN26, L3MBTL2, VSIG10, SLC25A16, TRIM65, TMEM51, PGAP4, MAK16, TTC38, TMEM9, CA12, LOXL3, GPNMB, CAAP1, NAPRT, HJURP, TRIM43B, WNK2, CCDC169, C21orf58, TEAD3, TMEM42, MUC15, FGD4, ATP1B2, CERS5, MSANTD2, MEX3A, IGF2, FSTL3, TEC, ZIK1, PLA2G4F, SOCS3, CRABP1, PWWP2B, NLRP7, TCEA2, CCDC93, CMBL, WFDC2, SPATC1L, BID, SMIM14, PIMREG, DDAH1, RCOR1, TAF7, USP51, SFRP2, PJA1, PLS3, ASAP3, C2CD5, TAOK3, CLU, REM1, DDX3Y, ADAMTS7, CRB3, BMP2, ZNF577, A4GALT, ASS1, AK4, PPARD, PLTP, SH3GLB2, SUN3, ST6GALNAC6, PRICKLE3, LEFTY2, SLC29A1, CACNB3, MED14, ILRUN, SLC43A3, LINS1, SLC29A4, SLC35E4, TNK1, KIRREL1, HS1BP3, SND1, LHFPL2, PUS7, CLDN10, ACAA1, NRP1, MTFR1L, EPB41L1, RHOD, NHSL3, NOP53, ZNF578, PPL, FZD5, REEP6, TMEM92, ST6GALNAC4, RELL2, JPH3, CMKLR1, CAPRIN2, CSRP1, TCF3, GNL3L, KBTBD6, RAB6A, AMDHD2, APH1B, MIMS2, SPATA22, DENND1B, CORO1A, LRFN4, ARL6IP5, ZNF793, TMEM63A, HTR3A, UNC13A, NUDT10, CHAF1B, PKD1L1, ANKRD35, CNKSR2, PRPS1, DPYSL2, AACS, OSBPL3, CDC20, REEP2, CRIP1, MT-ND2, SDC4, NMI, KDM8, SLC16A9, MFGE8, TMEM128, ZNF606, ANAPC15, PID1, RAVER1, CNR2, CD9, PHF6, DERA, PLXNB1, PSMD13, PROCR, P3H3, GSTO2, BAZ2B, LPCAT3, POGLUT1, ACTG1, ZNF616, ZNF534, ERRFI1, HDHD5, ZNF98, BRDT, ISYNA1, CAPN6, LDLRAP1, NRG1, SHPK, SERPINB6, ALPL, CRMP1, RIOK1, FKBP10, HMOX1, LPIN2, OVOL2, DPF1, TRIM64B, MCM5, NBDY, BECN1, BHMT, AGPAT5, KIF20A, TNFRSF10B, LRP3, ZNF397, IL6R, PTGES3L-AARSD1, ATG10, CALM2, DBN1, SLC49A4, XPO5, TMEM132B, RAB25, BEX5, NPAS1, LRIF1, RAD51, JUN, MSRB1, ACOXL, DDIT4, DNAH14, CENATAC, SUCLA2, PITPNC1, EFR3B, MYCL, PCDH18, GGH, GLTP, ACOT9, NSUN2, AKAP1, NAAA, LYPD1, PGM1, HAS3, PPP1R17, ERICH5, ZIC3, TRIM49, CGA, NOC3L, CASTOR2, EFNB1, PDLIM2, INSIG1, SWAP70, MYC, BMP4, MAPRE2, CDHR1, BICD1, MSTO1, IFFO1, CADPS, FARSB, RHOBTB3, INTS7, HDAC5, PLSCR4, GCNT1, TERF1, TLE5, SH3BGRL3, SYK, IDO1, TNFRSF10D, SERPINH1, NRN1, NUDT4, RIPOR1, AGER, FXYD5, RAP1A, HES2, BMP7, ZNF462, GPR153, FGF19, ARPC1B, MIXL1, CXCR4, PGGHG, B3GALT1, CDIP1, GSTM2, GATA2, TMED9, TMEM229B, ID2, NME4, CERK, ZNF274, LCK, TMEM164, PDIA5, INO80C, HIPK2, SLC23A2, CD40, FCGBP, GRIA1, COL4A2, AK3, ANK1, ZNF362, PBDC1, COL18A1, OCLN, SULT1A1, HBA2, ARSI, TGFB3, ETHE1, SLC40A1, MT-CO3, SIRAL1, USP28, PRKD2, EPHB3, S100A14, DLK1, FAM216A, H1-0, CDK5RAP1, SYCP3, ATP10D, CEBPA, SALL2, ACHE, KIAA1191, GTPBP3, TMT1A, SERINC2, TUBA1A, KIF2C, GPX7, CD99, CALML4, MCRIP1, CCDC85B, TARS2, H3C4, GAS6, FSCN1, PTP4A3, FLYWCH2, CUTA, GATA3, FLNA, TTC39C, RARA, EDNRB, MX1, CBX2, CCDC97, VWCE, ANKRD46, PGRMC1, SCARA3, MACROH2A1, DPPA3, H3C10, ESYT2, ESF1, SLC6A6, YPEL2, NUDT7, GSAP, ZNF667, ATP8B2, MAP1A, ZNF880, TOM1L2, ARRB1, RASGRP2, IVNS1ABP, PTPRU, CCDC74A, GK, MSLN, UNC5D, CERCAM, CR1L, SLC8B1, FEZ1, GLUD1, DDX39A, ESPN, CDK2AP1, ZNF121, LRRTM4, MED22, UGCG, TMED7, CREB5, PAIP1, CAST, TBC1D17, NCOA7, RAP2C, HELZ2, STAU2, GPR160, RIPOR2, ERVV-2, BAX, SDC1, CDKN1C, FKBP11, PLPP3, GAB1, ARFGEF2, CCNB2, DEDD, BIK, WNT5A, EXOC1, AMPD2, NAXE, TNFRSF1B, LIMCH1, SLCO4C1, ESRP1, SMTN, PRR15, CBR3, RGPD8, GABRA5, GDAP1, CAV1, FDXR, DTX2, SLC16A1, B4GALT2, ANKMY2, SBK1, UGT3A2, NFE2L3, LSS, AGO1, GATB, PHACTR1, PBXIP1, ZNF727, PRKCG, CBS, ATG5, GALNT3, CD82, BAMBI, HSPE1-MOB4, C8orf58, FERMT1, PARD6G, CTHRC1, CBFA2T2, NREP, CMTM3, NABP2, NECTIN4, HSPB8, GLS, NCBP2AS2, HSDL1, TRIM21, PTGFRN, PALM3, ZNF649, ADAMTS1, ZNF814, TOR1AIP1, KLF17, EIF2AK2, CHEK2, CRELD2, CYYR1, SYNGR1, FAAH2, LARP6, RABGAP1L, FAR2, PLSCR3, TDRP, SPON1, EMB, YEATS2, KLF4, SNX6, IFITM2, H1-2, SLC25A12, MTAP, RALB, QPRT, CTPS2, ATG7, ARHGEF1, ZNF22, PCSK5, TMEM265, ADAMTS9, ZNF35, SRSF12, DLG5, PCMTD2, FANCE, DHCR24, HCLS1, TMEM161A, TRIM25, PHKA1, PARPBP, RCN3, DYNLT3, CGNL1, SMYD3, PRSS23, ZMAT4, S100A16, TTLL3, PYGL, MCUB, VPS45, DTL, ZNF140, PFKFB3, PRSS8, TMEM47, FDFT1, PTPN13, MERTK, BUD23, PPME1, NRIP1, VAT1L, DYNC1I1, ANPEP, E2F4, SLC39A1, TMEM243, ASNS, AMIGO3, ALDH6A1, DDHD1, KHDC3L, CTSF, ANOS1, ALG11, CCDC69, MGST1, CAVIN1, LRATD2, TRIM43, AEN, IGFBP3, DISP3, ENC1, HES6, HMG20B, ZNF433, PALD1, PPT1, LANCL1, RRS1, MYO5B, PARP4, FHL2, MEIS3, DPYSL3, PLXNC1, MOSPD1, TRIR, PTGR1, BEX2, RGS2, ATP1A3, ANXA5, C1orf21, FOLR1, DPPA5, RIN2, RRAD, MARCKSL1, ACTR6, PLAUR, DMRTA1, DEPDC1B, EPS8, PLCB4, PRUNE2, CMTM7, GOT1, MOB3B, HAP1, AKR1B1, PLPP2, CNN2, PLOD1, CHST9, OLFM2, EIF2D, PYGB, CCNH, TFCP2L1, TMEM64, KLK13, RNF7, CYP19A1, ASMTL, SLC19A1, PIP5K1C, NANOS1, ETS1, USP11, NR2C2AP, MED27, PNRC1, EFEMP1, DHCR7, CTSC, HPDL, DDX23, RBP1, ZNF770, RMND5A, SLC7A5, ZNF682, KMT2C, GOLGA5, SEMA4A, TRPV4, PKP3, ARID3A, PPM1N, ARMCX2, LTA4H, MYO1B, STK11IP, RAB12, PFKL, VASH2, PPFIBP2, CENPA, SH3BP2, SLC18B1, PSMG3, AMOTL2, IDS, CYB5R2, IRX4, DTX3, GCM1, ZNF878, GPM6B, AK1, TP53I11, ISOC2, SORD, ASRGL1, RNF185, UACA, BPNT1, PRDM5, MSI1, PHGDH, PDIA6, COL9A3, PLIN2, ZNF714, TMPRSS2, AURKB, EGLN3, PDZD4, MRGPRF, ANAPC4, CMAS, SH3BGRL, ATF3, RCBTB1, PLPP1, PGAP1, MORF4L2, CNN3, RASL11B, LIMD2, SMS, LIPA, VPS8, SUSD2, ATG3, HAVCR1, ARPC4-TTLL3, USB1, RMND5B, TFAP2C, CRIPTO, ERBB2, LZTS2, MYCT1, NKX2-5, TIMP2, SPATA18, AGRN, C17orf75, TXNRD1, COMT, PSMD5, FZD7, FKBP1B, CROCC, FGF17, DLL3, RIOX2, PPIL4, SCRN1, TBC1D4, CROT, UTP20, AP1S2, DNAH3, FUCA2, PCGF2, SNRPN, ZNF483, CYLD, PIGA, ZFP36, RNF125, NYNRIN, OAZ2, ACE, CAP2, CDC14B, ZNF232, ACOT7, MRPL23, RPS6KB1, TMSB4Y, FADS2, EXTL2, ZBED5, TCF7L2, THEM6, PEBP1, ZNF391, PDGFA, VCPKMT, RNF157, RASIP1, NEURL1, TRIM75, LOXL2, PINK1, VPS37B, AIRE, LDB2, ODC1, NUS1, CDR2L, GRB7, NR6A1, TXNDC9, ROGDI, WRAP53, TBCD, COL1A2, P3H4, LSM4, CDH2, PPP1R3B, SLC66A3, ERH, SMIM30, PIAS3, SERTAD1, SNURF, LITAF, TSPAN12, BCAT1, SCD, SIAH1, PROM1, ZNF275, ATG9B, MAEL, FHL1, IGSF8, FBLN1, GULP1, CEP89, CD47, STRA6, ZNF160, KDR, MICALL2, SLC1A5, NUDT15, HSPA14, SLC25A37, FOS, LAS1L, GPC1, KLRG2, ALKBH1, UGDH, ZSCAN2, HAS2, BNIP3L, RAB15, SNN, HUS1, DPPA2, PMEL, NMRK2, RBFOX3, KIF5C, SRPX, STIMATE-MUSTN1, EVL, LMO7, RNF168, DIAPH2, SPC24, SIAH2, AGGF1, H2AC25, EYA3, MLLT11, UBE2Q2, PRADC1, NOA1, DDX50, FGFRL1, BIN1, FUS, FAM43A, EVX1, CDC42EP1, SERPINE2, CCND2, EHD2, LYPD3, RARB, FLT1, EPHA2, VRTN, C11orf24, ZFP41, UPP1, FN1, SORL1, NMB, HDX, ERLIN2, LIFR, THBS2, OTUD1, PLAG1, GPR143, CCN1, DCTD, ARL2, ZNF492, CTTNBP2NL, ACTC1, PEG3, LGALS3, LY6E, APBB1, TPM2, TCTN3, ZNRF2, PKIG, SDC3, FABP3, HSD17B4, TCERG1L, ZNF550, SYT3, EGR1, DDAH2, ZNF875, DMKN, MAGEB2, NFATC1, HLA-DPA1, PPM1L, GDPD2, OBSL1, PEG10, GFPT2, DPYSL4, CYP2R1, SERINC5, SPEG, HMGN3, SCAPER, ECI2, MEIS2, BSDC1, PPARGC1B, KLHL23, ALCAM, ZXDB, RCAN3, TUBB6, TMEM200A, COTL1, ANP32E, ZFP90, ERG28, FBXO2, SGCE, MRS2, MANBAL, ZNF69, SHISA2, COPS7A, WIPI1, CD24, ARX, TUBA4A, SAMHD1, TSPYL2, PRDM1, FOSL2, VAMP2, SNX24, TMEM165, NPNT, ANXA3, ZNF3, RHOBTB1, KCTD1, TRIML2, ZC2HC1A, BMP1, TRAIP, C14orf132, GNG2, TOP6BL, GINS3, CD276, SV2A, MECR, MAP2K3, TP53I3, TRAPPC6A, PTPRS, NDUFAF7, DDX43, BAIAP2, POU2F2, PHLDA2, ULK4, SLC25A38, CHRNA3, RAB34, INPP5D, GAD2, PCNT, MYO19, FAM114A1, HSPH1, PLCD3, ACOT11, HIF1A, NBAS, ZBED1, ARID4A, KBTBD7, ZNF394, UBAP2, CSTF2T, PIM2, ARG2
Column: mmc2.xlsx-Table_S1_human_embryo_var_genes-Unnamed_1
Caption: from human and cynomolgus monkey embryos were merged and normalized using Seurat (Figure 1B; **Data S1**)  Data S1. Integrated single-cell RNA-seq of primates embryos, related to Figures 1 and 6

Genes (401): RPN1, P3H2, IFRD1, FLVCR2, RIOK3, ATF6, GAPVD1, FH, TMEM115, HPCAL1, NEURL1, CGB3, MAOA, CTSL, GAB2, PNKD, CAP2, KRT19, AHCYL1, C2CD2, FOSL2, LTAP1, ATP1B3, SETD7, NABP1, GNAI1, MICALL1, ATF3, FNDC3A, LSM10, ECM1, AOPEP, ERRFI1, ANXA1, GPRC5C, FNDC3B, ARL6IP5, MED8, ERGIC3, TEAD1, TENT5A, TNPO1, SEC11C, TLK1, STX12, TYRO3, JMJD6, CCNDBP1, FTH1, FADS1, P4HB, SAT1, DNAJB9, PAPOLA, SOAT1, TAX1BP1, ATP2B4, CD276, LGMN, AAK1, ITGA5, SLC35F5, GNG12, CTR9, PTP4A2, CGB8, FYTTD1, UBE2A, BCAR3, RBMS1, DAP, ANAPC11, B2M, HDGF, CAST, KRT23, CHMP7, JCAD, CSRP1, SSR2, SERPINE1, SH3GLB1, ABTB2, GBF1, XAGE2, FBRS, KCTD10, PMM1, TNFAIP1, PDLIM2, PHKG2, DAD1, ZNFX1, PHOSPHO1, SLC50A1, H1-2, TRAM2, SDC4, EIF4EBP1, SDF2, AHNAK, UBE2B, MAN2A1, TSPAN14, RFK, ABCG2, ST3GAL1, IDH2, KYNU, SLC20A1, RCN1, TET2, ABCF1, ANAPC13, PFN2, JUP, SSR1, CD55, CREB3L2, CDC37, ITPRID2, ATP6V0D1, B4GALT3, CTSB, ARHGAP42, LIMA1, TNFAIP3, PPT1, TMED10, TNFAIP2, PTTG1IP, PPME1, SAR1B, CDC42EP1, ID3, SNX9, CSNK1A1, EHD3, STK10, TXN2, CYP19A1, NUCB2, SLC1A3, BCAP31, EIF1, DUSP14, PRSS23, EMC4, EDEM1, MGST3, TMCO1, MIEF1, GATA3, HAPSTR1, RTCA, B4GALT1, TOR1AIP2, NR2F6, KRT18, MAP1LC3B, FHIP2A, E2F8, GSK3B, KRT8, ADAM9, CCDC50, RER1, HIC2, SRP72, SEC13, DEPP1, PLIN2, MYL12B, TBL2, ERO1A, KIF5B, CGB7, SYNJ1, SQLE, PEDS1, SLC39A9, TES, WLS, CREM, ESAM, KDELR2, AP2S1, SRPRB, SERF2, CSRNP1, PHLDB2, MPZL1, SLC35F2, LAMP2, MUC15, USP3, RDX, SERINC3, AMOTL1, SLC38A1, CALCOCO2, GARRE1, ARID3A, TM9SF3, OSTC, SSR3, STT3A, DENND5A, PLPP5, ZFHX3, MAP3K20, PRR9, KCTD20, GORASP2, USP47, FRMD8, MMP2, DCP1A, TMBIM1, RUSC2, PREX1, ERC1, RIC8A, SLC4A2, ADIPOR1, SMS, HSPB8, RHOA, TMEM39A, PGM3, TRIM13, PKP2, POLE3, CLCN3, CUL1, COLGALT1, RBM23, MXRA8, GLRX, MRPS6, SYNJ2, CDC42EP3, WEE1, FKBP14, HSD3B1, MANBAL, TFG, EPAS1, CYP11A1, PDLIM7, TAF9, MOB3B, PKIB, MTPN, FAM50A, PRKCZ, SKP2, C1QTNF6, SDF2L1, SERPINB7, TEX264, PPP4R1, PGF, FSTL3, USP4, SLC20A2, RGS3, S100A11, LIN28B, SCYL1, REEP4, HEG1, SPPL2A, ASAP1, DCAF6, PLOD1, INF2, DERL2, ADAM19, CD59, STX3, PCTP, ITGA1, LRRC58, GCM1, DNAJB11, BTBD10, RPS19BP1, MYL12A, ELMO1, DHX32, PABPC1, FANCE, LETM1, LONP2, SLC31A1, MOB3A, SELENOT, CLDND1, CIAO1, ERLIN1, MRPS15, FNBP1, SIDT2, RHOBTB1, NDEL1, RRBP1, COL4A1, RAP1B, DAB2, TBX3, IGSF3, ERLEC1, HOPX, NDUFV3, TRPV2, STT3B, TUSC3, SFXN1, C1orf21, COMT, REXO2, IGSF5, KIAA0040, MAN1A2, CBLB, ITPRIP, MCFD2, NCSTN, DUSP3, HACL2, PPFIBP1, FURIN, FN1, TXLNA, SLC39A6, ATP6AP1, ARF1, HERPUD1, TMED2, NSD3, PRNP, PPARG, MYOF, ADAMTS1, RHOG, CANT1, EPHA2, LGALS3, VGLL1, SNX14, LIFR, TTC7B, PLXNA1, ETFA, BHLHE40, SCAMP2, TTC3, TFPI, SPCS1, AKR1B1, AGPAT5, SPCS3, GCNT1, COL4A2, LYN, SLC1A5, HEY1, STK40, VSIR, ANO6, GATA2, ZFR, COMMD8, RAB31, PLK2, UAP1, QKI, PPIB, MT-CO2, SLC40A1, MESD, LDLR, FUCA2, LIPG, CYB5R3, CGB5, TNFRSF1B, REEP5, ANXA5, ANXA2, MPRIP, CTPS1, UBE2J1, CGA, ID2, MYDGF, RALBP1, PPP1R15A, P2RY6, TMUB2
Column: mmc2.xlsx-Table_S1_STB_markers-Table_S1
Caption: from human and cynomolgus monkey embryos were merged and normalized using Seurat (Figure 1B; **Data S1**)  Data S1. Integrated single-cell RNA-seq of primates embryos, related to Figures 1 and 6

Genes (988): TAC4, TBX3, CDX1, H2BC13, FAT3, KLF17, ANXA1, ATP8B2, EGFR, TTC29, SLCO4A1, HOXD13, RNF125, MYO5A, MYL6B, CYP11A1, NANOG, MYOF, ZNF728, FZD8, ATP6V1B1, TMEM154, ARL4C, CRIPTO, KIF26A, TBX2, RARRES2, TEAD1, DNASE1, EXPH5, H4C2, DAB2IP, GPNMB, ADM, UTY, MT-ND4, SLC47A1, ID2, SLC25A16, DDX53, SLC24A5, ID4, ATP1A2, GAST, DLEC1, SRRM2, HOXB4, CHMP4B, PALM2AKAP2, ZC3H7B, CBFA2T2, GSK3A, CCND2, PEG10, POU3F4, MPP1, RRAD, PTPRS, AAK1, H4C12, PLEK, C1orf105, COL1A1, COL1A2, ZNF98, WLS, RUNX1, PLEKHA6, MT1X, FOXO6, CGA, ERVV-1, SLC35F6, C1orf94, SRPK3, CLU, SNX32, GPR176, HLA-C, C1orf115, H3-4, BTG1, CER1, PGCKA1, CDH5, NOG, IL2RB, TMSB4Y, MT-CO1, PRAME, FSTL1, PTAR1, EFS, H3C12, TOMM7, BIN2, GPR18, FRMD4B, CCBE1, LZTS1, ERP27, RGS13, CYP1B1, BEND4, TACSTD2, ZNF716, TPM2, CEBPA, PPARGC1B, TMEM140, ODC1, SLC5A2, ADAMTS19, ZNF486, GAPDHS, EPPK1, UACA, MBNL2, HOXB2, SERPINE1, SLC7A3, CLDN22, CD300A, ZYG11A, ARHGAP29, SCN9A, CLDN10, MEX3D, VRTN, CYTL1, ATP6V0D2, H4C4, CCDC73, MUC4, ELMO1, SLC22A23, EDNRB, ID3, H2BC21, CTTNBP2, DPPA5, HEPH, PTPRZ1, INPP5D, SAV1, KIAA1217, H3C1, S100A14, NLRP7, ZBTB7B, JAG1, LVRN, ODAM, FGF4, TGFBR3, SLC7A8, HAS3, C10orf95, LGALS16, SRF, PDZD4, LRRC75A, CXCL1, NCOR2, LIN7C, H3C10, OCIAD2, ELF3, NANOGP8, CD24, NF1, FBXL19, ITPR3, TMEM52B, SNX22, H2BC17, COL11A1, MT1H, EPAS1, MKRN3, GATA6, TPTE, TCEAL9, ALPP, KLF13, ZIM2, EFNB2, DUSP6, H2AC13, CNTD1, GPC4, H1-10, ABCA1, TP63, KDM4E, KRT23, PLXNA2, SETD1A, H2AC7, PPP2R2B, USP9Y, EFR3B, ZFHX3, KLRG2, SLC19A2, SLC28A3, GPC3, TRIM51, B3GAT2, BRWD3, SEMA4C, HNF4A, SORL1, MXD1, NKX1-2, RAG2, CDX2, RFPL4B, LRP1, SMAD6, SLC22A11, RREB1, MT-ATP8, TACC1, CYP8B1, ACKR3, PLK2, ELAVL3, CYYR1, H4C13, P2RY12, HSPB2, WIF1, TINAGL1, CRIP1, PARD6B, UTS2, MMACHC, CCND1, CDA, CAPN2, RHOB, DPYSL3, SLC16A10, SLC30A2, CD274, SOX2, ZNF729, MTMR7, IPO7, DUOXA2, PIM2, RAD23B, HSD3B1, GH2, TRERF1, H2AC4, S100P, BICRA, LEFTY2, NTN4, SDK1, SH3BP5, GREM2, HYAL4, GRHL2, APELA, MT-ND2, GATA3, ATP7B, NECTIN4, SYT2, PXDC1, FN3K, PIK3AP1, LCP1, DPYSL2, ATP2A2, CNMD, SLC7A11, COX6C, CCKBR, MED12, ARHGAP24, LEUTX, SYNC, HMGCS2, MYCN, FGF2, PLEKHG1, PHLDA2, PLPPR5, LRATD2, MPZL1, PPP3R1, VWC2, HLA-DQB1, SKIL, MBNL3, DDX3Y, FAM47A, SLC34A2, DLX5, DLX3, HSFX4, ID1, DDTL, JUN, SCT, IGFBP7, MGST3, GSN, CELSR3, WNT7A, HLA-DOA, NR5A2, CSH2, LIPG, SMS, CR1L, GPR171, NRK, LYN, IDH2, TMPRSS13, SP6, MT-ND4L, KLF18, KMT2C, NPIPB13, CATSPERH, CPT1A, DMKN, CMIP, CXCL12, H4C3, CIC, CACNA2D1, KALRN, IGLON5, FAM124A, ZNF217, OLFML1, TNFAIP3, KIRREL1, S100A16, UPP1, RGL4, GCM1, LITAF, SLC35F4, VASH2, LSM14B, DOCK11, ATXN7L3, SNCA, PRAP1, MT1E, SAMHD1, SLC1A7, CTSL, H2AC12, STS, PSG3, F2RL1, SYT6, VTCN1, KRT8, CLDN4, UCHL1, PLCG1, CTSZ, FN1, HIC2, ETS1, CXCL6, IRS1, SH2D4A, FURIN, TUNAR, A4GALT, UTS2R, DSG3, ZNF750, H3C3, SLC7A7, H2AC15, TFAP2A, GPRC5A, EFNA1, OOEP, ZNF257, ATP11B, AQP3, ULBP1, SOX11, SLC5A5, IFITM1, FCGBP, ACTC1, ZSCAN10, NF2, ETV4, TCF20, NOTCH3, DUSP5, FBLN1, CAV1, ERICH6B, ANXA8L1, SPARCL1, PMEL, NR2F2, MYADM, SGK1, RBBP8NL, TFCP2L1, PTPRN, ZACN, DLST, PRAMEF12, FOLR1, PMCH, NFKB2, ZNF471, RAB15, P2RY14, H2AC21, MYL9, H3C7, FRK, WFDC2, IDO1, H3C11, H4C6, CACNA1B, C16orf89, TCEAL2, GLIPR2, FAM151A, SYNE3, ADAMTS1, PLAU, H2BC5, CDKN1C, AK4, IL6R, PCLAF, PRR12, UNCX, MFAP4, GPX2, NRIP2, PKDCC, HAND1, NRXN2, CD70, ATP5MG, TMSB4X, CSF3R, SPIC, UBE2E1, RTP3, GRAMD2A, CCR8, GADD45G, KHSRP, TRIM60, ABHD12B, STRN, TAF4B, GRID2, ZBTB7A, SCAF1, CIMIP2A, CD53, ZFP57, PPARG, H3C6, VSIG10, PEG3, OR10D3, CSH1, PCSK1, TAF15, OBSL1, SERPINB2, MGLL, CBLB, COL4A2, NEFH, MT2A, CEACAM6, MXD3, FBN3, H1-2, HSPA12B, FOXI3, MX2, SBNO2, ALPG, DDX43, JUP, CA12, OR7C1, SYCP3, PRAMEF15, NR4A1, FBRS, GAB2, HNRNPUL2, NLGN4X, BEST1, TRIM75, COL6A1, ACTG2, OLAH, CFAP157, CPM, SLC6A19, SLA2, H2BC14, TRIM64, RHOU, H3C2, CAPN6, KRT80, GYG2, PDK4, KCNC3, CXCL5, KLF5, ARL6IP4, CSF2RA, CEMP1, CCDC175, SDC2, HLA-DRA, HCRTR2, NID1, SEMA7A, HMOX1, SASH1, RGS16, PTN, ITGAM, ALPL, GPRC5D, PGF, PYGB, THY1, CAVIN1, WWC3, SP8, ERVW-1, ACKR2, PRDM14, KCNN1, HTR1E, PLPP1, ZNRF2, ITPRID1, HDGFL1, TUBB4A, KRT18, ATP6V0A4, AHDC1, LSMEM2, TNRC18, ZBTB10, VEGFA, H1-6, CCNA1, H2BC18, DYNLL2, SLC6A6, MT-ND5, CFC1, SALL3, ACE2, IL36RN, VIM, SOAT1, NRIP1, ADGRG1, PRDX5, H4C9, PDCD4, OVOL1, GPRC5B, SESN3, THBS1, CNTN1, MYBL2, REEP1, SH3TC1, ARHGAP32, POU5F1, PP2D1, PRTG, IGFBP4, GLYATL1, CRH, DNAJB7, AMER2, GH1, ATN1, ZNF534, FGFR3, RHOBTB3, NDUFS6, WNT6, H2AC16, SGPP1, GREB1L, HAVCR1, C2orf72, MSX2, ZNF492, HRH1, UTF1, DNASE1L3, SLC9A1, SLC12A3, OLFML3, PKD1L1, LGALS13, BIN1, NOS2, PALLD, COLEC12, FAM20A, MT1G, NMU, SLC6A8, LY6G6C, CD300E, RGCC, HSPB1, KLF15, H3C4, CIITA, KLF4, MIDN, FEZF2, ENO2, EIF1AY, ACTA1, SCGB3A2, GRM4, LRRC3B, TAS2R30, TRANK1, MT-ND3, CRMP1, ELF4, PRKD1, GDF3, PSG6, SLC25A44, RPS4Y1, DLC1, DLX6, BCL9L, LRP4, PLA2G4F, BMP2K, AURKAIP1, SPATA21, ENO3, COL18A1, HCN2, FOXO4, MMP24, VENTX, CYSLTR2, LAMA1, FABP3, PRG4, CAST, NIBAN2, ZNF560, ZNF208, P3H2, GCNT1, CDHR1, SMAGP, SENP3, STON1, MACROH2A1, CCN2, TRIM29, PODXL, SALL2, TNFRSF8, RTN4RL1, MRGPRX1, MUC15, DNMT3L, LLGL1, BAMBI, H2AC11, VGLL1, FOS, ZMIZ2, DPP6, LIM2, KDM5D, IER5L, PRPF19, KHDC3L, IFITM2, CAMKV, ANO3, ATP6V1C2, NRP1, NPPB, PMAIP1, GAL, PRLR, PRSS54, TENT5A, SPP1, FOXI1, SERPINB4, YAP1, SELENON, CGB8, ZIC3, FRRS1, TANC2, CGNL1, HCRTR1, PRR23B, ANKS1A, FRAT2, DNAH11, ADGRL1, H3C8, BEX3, H2AC6, DEPP1, TRH, PLCE1, VWF, AKAP12, ABCG2, LIN7A, VWA1, FBRSL1, PRUNE2, HES1, SORBS1, PPP1R9B, EBF3, UGCG, LINGO1, NODAL, FRAS1, GLB1L3, FANCD2OS, RTL1, LAMB1, COL6A2, H2AC8, EEIG2, UBE2J1, TAB3, H2BC3, FREM2, GPR32, REPIN1, ABHD1, DPPA2, TBXT, CCN1, KDM6B, SMPDL3A, SCIMP, RAB31, YPEL2, FGF16, KANK4, LUZP4, TINCR, ZNF735, PWWP2B, HSPB8, GPR21, ITGB4, LMTK3, SMARCA2, AGL, MAP1B, CFAP73, ADAMTSL4, MYL10, RASGRP2, PRKCH, DDIT3, MBD6, CDCA7L, SMIM10L2A, RASGRP4, MX1, H1-5, CIDEA, VCAN, TET2, ENPEP, ERF, GPM6B, CXCR5, P2RY13, FIGNL2, KRT16, GRIA4, PPFIBP2, SPDYE3, CRABP1, SDC1, GRHL1, PBX2, ANAPC11, PTGES, HSPG2, ARHGEF11, MAGEB17, JSRP1, CYP26A1, NUPR1, TAGLN, SUN3, FHL2, CD200, CCR7, FAM110C, CDH10, PLCXD3, H3C13, KMT2D, IGFBP3, ZNF99, TRIM49C, SLC7A2, GFPT2, KRT19, GSTO1, GJA5, ZNF667, KMT2B, CDC42EP1, SETD1B, CD99, XAGE2, IGFBP2, NACC1, DDIT4, RIN3, PCSK9, CECR2, TENM3, KHDC1L, NBEAL2, ATG9B, SPINDOC, IL32, H1-3, MRAP, KDM4F, EFHD2, H1-1, ERRFI1, DOK4, NUDT4, CHST2, SYT7, MAGEB2, NR6A1, PPP1R16B, PSG11, SUSD2, CGB5, TMEM54, BRDT, SACK1H, ST6GAL1, HRNR, KRT7, IPMK, SLC7A4, ALDH1L2, ADD2, HORMAD1, CHD7, MFGE8, NES, MYH2, H4C5, BHLHE40, ZNF727, NT5C1B, CYP19A1, ABHD16B, CNR2, NLGN2, ZNF676, FOXP4, DCLK1, KCNA3, MXRA5, NR1I3, ERVFRD-1, RFLNA, MT-ND1, SLC66A2, GABRP, LRRN1, TIMP3, MT-ATP6, TEAD3, FYB1, GATA2, TNK2, CRYBG2, H2AC14, EMILIN2, SEMA6D, CACNA2D2, MTSS2, FRMD4A, PLXND1, F3, ATCAY, LIPH, TRIB3, CLMP, FOXR1, AMOTL2, EFHD1, FBN2, FOXH1, HAPLN1, H4C1, ERVV-2, CTSV, H1-4, OLR1, MMP14, RYR1, SCN1A, SLITRK3, SLCO4C1, ZNF736, FABP7, GDF15, NRBP2, ATG10, ZFY, CHRDL1, MARCKS, DAB2, CITED2, C10orf105, EGR1, PHC1, ADAMTS12, DPPA3, PLPP3, HERPUD1, AMOT, EPB41L3, HSD17B1, LEFTY1, NUAK2, NCOA6, PDPN, STC1, SKI, AHNAK, LARGE2, DOCK9, GJA1, LRP2, TSPAN15, SLC40A1, DYSF, ATP1A3
Column: mmc4.xlsx-Table_S3_1000_HVG_PCA_coord-Table_S3
Caption: differentially expressed genes with various dynamics over 5 days of AME-E-like differentiation (Figure 3B; **Data S3**)  Data S3. Bulk RNA-seq of partially primed hPSC induced to AME-E-like cells, related to Figure 3

Paper: PMC9627701 (part 1 of 2)
